Paper: PMC7543950 (part 3 of 3)
Source: Rummagene, which extracts columns of genes from supplementary tables. Genes are given as human symbols even where the study used another organism, and not in the table's order.

Column: mmc2.xlsx-S12_COV-DKD_overlaps-Relevant_to_Figure_7B
Caption: Supplementary File (Excel)
Genes (1104): A4GALT, AASDHPPT, ABCB1, ABCC3, ABCC4, ABCC6, ABCD3, ABCD4, ABCE1, ABCF3, ABHD11, ABHD14A, ABHD2, ABHD6, ABL1, ABLIM1, ACBD3, ACSM2A, ACSM2B, ACTN4, ACTR10, ACTR1B, ACYP2, ADD1, ADM2, AFG3L2, AFTPH, AGPAT1, AGPAT2, AGPS, AGT, AGTRAP, AHCTF1, AIG1, AJUBA, AKAP12, AKIRIN1, AKR1C1, AKT1, ALDH1A1, ALG3, ALG5, ALPK2, AMN, ANG, ANGEL2, ANK3, ANKIB1, ANKRD40, ANP32B, ANPEP, ANXA2, ANXA4, ANXA5, AOPEP, AP1G1, APEX1, APLP2, APMAP, APPL1, AQP1, AQP7, AR, ARF1, ARF3, ARF4, ARF6, ARFIP1, ARHGAP29, ARHGEF28, ARHGEF35, ARID1A, ARID4A, ARID5B, ARL1, ARL16, ARL2BP, ARL8A, ARMC10, ARMCX6, ARSA, ARSL, ARV1, ASRGL1, ATG13, ATP1A1, ATP6V0A1, ATPAF1, ATPAF2, ATRAID, ATXN2, B3GALNT1, B3GAT3, B4GALT5, B4GALT7, BAG5, BAX, BCAP29, BCL7C, BEND5, BEND7, BET1, BEX2, BICC1, BIN1, BIVM, BLMH, BLTP2, BLVRA, BMP2K, BOD1, BPNT2, BRPF3, BSG, BTF3L4, C12orf57, C12orf75, C14orf119, C15orf40, C19orf33, C1GALT1, C1orf115, C22orf39, C2orf76, C5orf15, C6orf89, C8orf33, CADM4, CALCOCO2, CALD1, CALM2, CANX, CAPN1, CAPRIN1, CARD10, CARS2, CAV2, CBX6, CC2D2A, CCDC107, CCDC25, CCDC51, CCDC59, CCDC90B, CCNDBP1, CCNY, CCPG1, CCT4, CCT5, CCT6A, CD151, CD164, CD320, CD63, CDC16, CDC34, CDH16, CDH2, CDH6, CDHR2, CDHR5, CDK2AP2, CDK9, CDS2, CENPV, CEP104, CERS2, CERS4, CERT1, CES2, CETN2, CFI, CHIC2, CHID1, CHMP1A, CHMP3, CISD1, CISD2, CLDN2, CLDN4, CLIC1, CLIC4, CLIP1, CLN5, CLOCK, CLSTN3, CNIH4, CNOT2, CNPPD1, CNPY2, CNPY3, COASY, COBL, COL4A1, COL4A2, COMMD3, COMMD7, COMT, COMTD1, COPS4, COQ4, CORO1C, COX7A1, CPM, CPVL, CRB3, CREB3, CREB5, CRK, CRLS1, CRYAB, CRYZ, CSNK2B, CSRP2, CST3, CTBP1, CTBS, CTDNEP1, CTDSP1, CTNNA1, CTSC, CTSF, CUEDC2, CUTA, CUX1, CXCL14, CYB561D2, CYB5R1, CYB5R3, CYP4V2, CYS1, DAD1, DCAF7, DCAF8, DCDC2, DCTN1, DCTPP1, DCUN1D1, DCUN1D5, DDB1, DDRGK1, DDX1, DDX27, DDX56, DEGS1, DENND5B, DERL2, DHFR, DHRS3, DHRS7, DHRS7B, DHTKD1, DHX29, DHX9, DIP2C, DNAAF2, DNAJB11, DNAJB9, DNAJC1, DNAJC13, DNAJC15, DNAJC16, DNAL1, DNALI1, DNM2, DOK4, DPCD, DPF2, DPP4, DPY30, DR1, DRG1, DRG2, DTD1, DUSP11, DUT, DYNC1LI1, DYNC2I2, DYNC2LI1, DYNLRB2, DYNLT2B, EBNA1BP2, EBP, EBPL, EEA1, EEF1E1, EFHD1, EFR3A, EI24, EID1, EIF1AX, EIF2AK1, EIF2AK2, EIF2B5, EIF2S3, EIF3D, EIF3G, EIF4B, EIF4G1, EIF5B, ELK4, ELMOD2, ELOVL5, ELOVL7, EMC10, EMC3, EMC7, ENAH, ENOSF1, ENPEP, ENPP1, ENPP5, ENTPD5, EPB41L4A, EPCAM, EPHA7, ERBB2, ERH, ESRRG, EXOC3L4, EXOSC1, EXOSC7, EXOSC8, EYA3, EZH1, EZR, F11R, FAIM, FAM13A, FAM174A, FAM229B, FAM50A, FAM89B, FASTK, FASTKD4, FAT1, FBLN5, FBXW2, FDFT1, FEM1B, FERMT2, FEZ2, FGFR3, FGFR4, FGGY, FKBP1A, FKBP3, FLNB, FLOT1, FOLR1, FRAS1, FRG1, FRMD3, FRMD4B, FUCA2, FUNDC1, FYRD1, FZD1, G6PC3, GAL3ST1, GALNT11, GALNT14, GANAB, GAPVD1, GATAD2A, GDI1, GET1, GGCX, GGH, GGT1, GJB1, GJB2, GLB1, GLDC, GLG1, GLIS2, GLIS3, GLYCTK, GMFB, GNAI3, GNL1, GNPTG, GOLGA4, GOLIM4, GOLM1, GOLPH3L, GORASP2, GOSR1, GPC4, GPR155, GPRC5C, GRAMD1C, GRIPAP1, GRSF1, GSPT1, GSTK1, GTF2A2, GTF2I, HARS1, HGD, HGS, HMG20B, HMGN3, HNRNPAB, HNRNPDL, HNRNPR, HOXA5, HOXC10, HPN, HPS4, HSBP1, HSBP1L1, HSD17B11, HSD3B7, HTATIP2, HTATSF1, IAH1, IARS1, ICMT, IFI27L1, IFI27L2, IFNGR2, IFT43, IFT57, IFT88, IGFBP7, IK, IL17RB, IL18, IL32, IL6ST, IMMT, IMPDH2, INSR, INTS10, IP6K2, IQGAP2, IRF3, ITFG1, ITGA3, ITGA6, ITGAE, ITGB1BP1, ITGB3BP, ITGB5, ITM2B, IYD, JAGN1, JMJD1C, JOSD2, JTB, KANK1, KCTD3, KDELR1, KDELR2, KDM1A, KHDRBS1, KIAA2013, KIF12, KIF5B, KIFAP3, KL, KLF13, KLF6, KLHDC2, KLHL9, KPNA4, KPNA6, KRAS, KRIT1, KRTCAP2, LACTB2, LAMA5, LAMB2, LAMC1, LAMP2, LAPTM4A, LAPTM4B, LBR, LDAF1, LEPROT, LGALS3BP, LMBRD1, LMNA, LPCAT3, LPIN3, LRP10, LRP2, LRRC19, LRRC40, LRRC58, LRRC8D, LRRFIP2, LSM1, LSM14A, LSM2, LSM5, LSM7, LTBR, LYPLA2, LYRM9, LZTFL1, MAEA, MAGED2, MAGEF1, MANF, MAP3K1, MAP3K13, MAP4K3, MAZ, MBNL2, MCFD2, MCTS1, MDK, MECP2, MED14, MED31, MED4, MED7, METTL5, MFF, MFN2, MFSD12, MGAT4B, MGST1, MGST3, MICAL3, MINPP1, MISP, MITF, MLEC, MLXIPL, MMADHC, MOB4, MOK, MORF4L2, MORN2, MORN4, MOV10, MPC2, MPPE1, MPZL1, MRPL1, MRPL32, MRPL35, MRPL45, MRPL50, MRPL52, MRPS18C, MRPS9, MRS2, MSRB1, MST1, MTDH, MTMR10, MTMR11, MTMR12, MTMR2, MTX2, MVB12A, MXI1, MYL3, MYL5, MYL6B, MYLK, MYO15B, MZT1, NAA38, NAE1, NAP1L4, NAPSA, NAT8, NBEAL1, NBL1, NBR1, NCEH1, NCOA1, NDFIP2, NDUFA9, NDUFC2, NECAP2, NELFB, NELFE, NEU1, NF2, NFE2L1, NFS1, NFU1, NHP2, NHS, NIFK, NINL, NKTR, NMB, NME3, NME4, NOL11, NOL7, NONO, NPHP1, NPLOC4, NPR3, NREP, NRIP1, NRP1, NSL1, NT5C, NT5C3B, NT5E, NTAN1, NUCB2, NUDT2, NUDT21, NUDT6, NUP42, NXNL2, OAF, OAZ2, OCIAD1, OCIAD2, ODC1, OGFR, OMA1, ORC4, ORMDL2, OSBPL9, OSTC, OXSR1, P2RX4, PA2G4, PAFAH1B2, PAFAH1B3, PALLD, PALS1, PAM, PAPLN, PAX8, PBDC1, PCYOX1, PDCD10, PDCD4, PDCD6, PDHA1, PDLIM1, PDS5B, PDZD8, PDZK1, PET100, PEX2, PEX3, PFDN1, PFDN4, PGM3, PGRMC1, PGRMC2, PHACTR4, PHC2, PHF10, PHYHIPL, PI4K2B, PI4KB, PICALM, PIERCE1, PIGH, PIGK, PIGP, PIGR, PIGX, PJA2, PKP4, PLA2G12A, PLEKHA1, PLEKHA5, PLEKHA6, PLEKHJ1, PLEKHM2, PLGRKT, PLOD3, PLXDC2, PLXNB1, PMM1, PMPCB, PNKP, PNPLA6, POLK, POMGNT1, POP4, POR, PPHLN1, PPIE, PPIP5K2, PPM1G, PPP1R14B, PPP1R1A, PPP1R35, PPP2R1A, PPP2R3A, PRDX4, PRKAA1, PRKAG1, PRKRA, PRNP, PROC, PROS1, PRPF18, PRPSAP1, PRRC1, PRUNE2, PRXL2A, PSEN1, PSENEN, PSIP1, PSMA4, PSMB8, PSMB9, PSMD4, PSME1, PSMG2, PTEN, PTGR1, PTH2R, PTOV1, PTP4A1, PTPMT1, PTPN11, PTPRD, PTPRF, PTPRG, PTPRK, PTPRM, PTRHD1, PXDC1, PYGB, QTRT1, RAB13, RAB32, RAB34, RAB3GAP2, RAB8A, RAB9A, RABAC1, RAD21, RAD50, RALA, RALY, RAN, RANBP1, RARRES2, RBBP5, RBFA, RBM22, RBM3, RBM47, RBM8A, RBP4, RBPMS, RCN1, RCN2, RDH11, RDX, REEP3, RER1, RETSAT, RFNG, RGS14, RHBDD2, RHOB, RHOBTB1, RMND1, RNF115, RNF13, RNF167, RORA, RPAP2, RPF2, RPL22L1, RPL7, RPP30, RPS18, RRAGA, RRAS, RRAS2, RSF1, RSRC1, RSRC2, RUFY1, RUFY3, RWDD1, RWDD4, S100A10, S100A13, S100A16, SAMD5, SAP30BP, SAYSD1, SCAMP3, SCAMP4, SCAP, SCD5, SDHA, SDR39U1, SEC11A, SEC11C, SEC22C, SEC61A1, SEPTIN10, SEPTIN7, SERINC1, SERINC2, SERPINA1, SERPINA6, SERPINE2, SERPINF2, SETD2, SEZ6L2, SF3A3, SF3B1, SF3B4, SFT2D1, SGCB, SGMS2, SGPL1, SH3D19, SLC13A1, SLC16A12, SLC16A4, SLC17A1, SLC17A3, SLC17A5, SLC1A1, SLC22A11, SLC22A17, SLC22A2, SLC22A5, SLC25A30, SLC27A2, SLC28A1, SLC2A11, SLC31A1, SLC35B2, SLC35B4, SLC35D2, SLC35F5, SLC35F6, SLC37A4, SLC39A10, SLC39A13, SLC39A14, SLC39A3, SLC39A4, SLC39A9, SLC3A1, SLC41A1, SLC44A3, SLC47A1, SLC47A2, SLC48A1, SLC50A1, SLC5A10, SLC5A8, SLC67A1, SLC75A1, SLCO4C1, SMAD4, SMAP1, SMARCA1, SMARCAD1, SMARCB1, SMARCD1, SNRNP70, SNRPB, SNRPB2, SNRPC, SNRPD1, SNRPE, SNX14, SNX17, SNX6, SOD3, SPAG16, SPARC, SPATA20, SPCS2, SPINT2, SPNS1, SPNS2, SPON2, SPP1, SPTAN1, SPTLC2, SRI, SRP72, SRPRB, SRSF3, SRSF6, SS18L2, SSB, SSBP1, SSR2, SSR4, ST14, ST7, STAP2, STARD3NL, STAT1, STK33, STOM, STRN3, STX16, STX7, SUB1, SULT1C2, SULT1C4, SUMO2, SUMO3, SUPT4H1, SYNCRIP, SYNE1, SYNJ2BP, SYPL1, SYS1, TAF12, TAF15, TAF6, TAF7, TAPBP, TARDBP, TBC1D17, TBC1D4, TCEAL8, TCTN1, TCTN3, TEX264, TEX30, TFAM, TFDP2, TFG, TFPI, THEM4, TIMM17A, TIMM22, TIMP1, TINAG, TINAGL1, TLN1, TM4SF18, TMCO1, TMED1, TMED2, TMED3, TMED4, TMED5, TMEM106C, TMEM123, TMEM127, TMEM139, TMEM147, TMEM14A, TMEM14B, TMEM14C, TMEM170A, TMEM176A, TMEM176B, TMEM179B, TMEM18, TMEM205, TMEM208, TMEM218, TMEM222, TMEM223, TMEM238, TMEM242, TMEM243, TMEM248, TMEM259, TMEM37, TMEM41B, TMEM43, TMEM50A, TMEM54, TMEM82, TMEM9, TMEM98, TMEM9B, TMT1A, TMT1B, TMTC3, TMUB1, TMX1, TNFRSF12A, TNFRSF19, TNFRSF1A, TNFRSF21, TNFSF10, TOMM20, TOR1AIP2, TPD52L1, TPD52L2, TPM1, TPP2, TRABD, TRAF7, TRAK2, TRAM1, TRAPPC4, TRIAP1, TRIM33, TRIM44, TRMT10C, TRMU, TRPT1, TSC22D1, TSEN34, TSG101, TSLIG3B, TSPAN1, TSPAN12, TSPAN3, TSPAN31, TSPAN4, TSSC4, TUBA1A, TUBB, TWF2, TXNDC15, TXNDC9, TYMS, TYW3, U2AF2, UBA1, UBA3, UBE2A, UBE2D2, UBE2E3, UBE2J2, UBE2S, UBE2Z, UBE3B, UBFD1, UBQLN2, UBXN11, UBXN7, UCHL3, UCKL1, UGCG, UGT2A3, UNC50, UNC5CL, UPF3A, USO1, USP10, USP22, USP7, VAV3, VCAM1, VEZT, VIL1, VIM, VKORC1, VKORC1L1, VMA21, VPS25, VPS4A, WASF2, WBP4, WDFY3, WDR46, WDR54, WDR73, WDR83OS, WIPF2, WWC1, XPA, XPO7, XRCC5, XRN2, YBEY, YDJC, YIF1A, YIPF3, YIPF5, YIPF6, YPEL5, YTHDC2, YTHDF2, YTHDF3, YWHAG, YWHAQ, YY1, ZBED1, ZBTB20, ZBTB4, ZC3H15, ZCRB1, ZDHHC16, ZDHHC4, ZDHHC9, ZFX, ZFYVE21, ZMPSTE24, ZMYM2, ZNF24, ZNF462, ZNF706

Column: mmc2.xlsx-S13_COV_DKD_PTenrich-Module_enrichments_for_genes_shared_between_DKD_and_COV_ACE2_signatures
Caption: Supplementary File (Excel)
Genes (664): AASDHPPT, ABCC4, ABCD3, ABCD4, ABCE1, ABHD14A, ABHD2, ABL1, ABLIM1, ACSM2A, ACTN4, ACTR10, ACTR1B, ADD1, ADM2, AFG3L2, AGPAT1, AGPAT2, AGT, AHCTF1, AJUBA, AKR1C1, AKT1, ALDH1A1, ALG3, ALPK2, AMN, ANG, ANK3, ANKIB1, ANP32B, ANPEP, ANXA2, ANXA4, ANXA5, AP1G1, APEX1, APLP2, APMAP, APPL1, AQP7, AR, ARF1, ARF4, ARF6, ARFIP1, ARHGEF28, ARID4A, ARL8A, ARMC10, ARMCX6, ARSA, ARSL, ASRGL1, ATPAF2, ATRAID, B3GAT3, B4GALT7, BCAP29, BET1, BIN1, BIVM, BLTP2, BRPF3, BTF3L4, C15orf40, C2orf76, C5orf15, C6orf89, CADM4, CALCOCO2, CALD1, CANX, CAPN1, CAPRIN1, CARD10, CBX6, CC2D2A, CCDC107, CCDC25, CCDC59, CCDC90B, CCNDBP1, CCNY, CCT4, CCT5, CD320, CDH16, CDH2, CDH6, CDHR5, CDK2AP2, CDK9, CENPV, CERS2, CERT1, CETN2, CFI, CHIC2, CHMP3, CISD1, CLDN4, CLIC1, CLIC4, CLIP1, CLN5, CNIH4, CNOT2, CNPPD1, CNPY2, CNPY3, COBL, COL4A1, COL4A2, COMMD3, COMT, COMTD1, COQ4, CORO1C, COX7A1, CREB3, CRK, CRLS1, CRYAB, CRYZ, CSNK2B, CSRP2, CST3, CTBP1, CTBS, CTDSP1, CTNNA1, CTSC, CUTA, CUX1, CYB561D2, CYB5R1, CYB5R3, CYS1, DAD1, DCAF7, DCAF8, DCDC2, DCTN1, DCTPP1, DDB1, DDX1, DDX27, DEGS1, DERL2, DHFR, DHRS7B, DHTKD1, DHX29, DHX9, DNAAF2, DNAJB11, DNAJB9, DNAJC13, DNAJC15, DNAJC16, DNALI1, DNM2, DOK4, DPCD, DPP4, DR1, DRG1, DRG2, DUT, DYNC2LI1, DYNLT2B, EBNA1BP2, EBP, EFHD1, EFR3A, EID1, EIF1AX, EIF2S3, EIF3D, EIF3K, EIF4B, EIF4G1, ELK4, ELMOD2, ELOVL5, ENAH, ENOSF1, EPCAM, EPHA7, ERBB2, ERH, ESRRG, EXOC3L4, EXOSC7, EXOSC8, EYA3, EZH1, EZR, F11R, FAM13A, FAM174A, FAM89B, FASTK, FAT1, FBLN5, FBXW2, FDFT1, FEM1B, FERMT2, FGFR3, FGFR4, FKBP1A, FKBP3, FLNB, FLOT1, FOLR1, FRG1, FRMD3, FRMD4B, FUCA2, FUNDC1, FYRD1, GANAB, GAPVD1, GDI1, GGCX, GGT1, GJB1, GJB2, GLB1, GLG1, GLIS3, GLYCTK, GMFB, GNAI3, GNL1, GOLGA4, GOLIM4, GORASP2, GPC4, GPR155, GRAMD1C, GRIPAP1, GRSF1, GSPT1, GTF2A2, GTF2I, HARS1, HMG20B, HNRNPAB, HNRNPR, HOXC10, HSBP1, HSBP1L1, HSD17B11, HSD3B7, HTATIP2, HTATSF1, ICMT, IFI27L1, IFT43, IGFBP7, IK, IL17RB, IL18, IL6ST, IMMT, IMPDH2, INSR, IQGAP2, IRF3, ITFG1, ITGA3, ITGA6, ITGB5, ITM2B, IYD, JMJD1C, JOSD2, JTB, KANK1, KCTD3, KDELR1, KDELR2, KDM1A, KHDRBS1, KIAA2013, KIF12, KIFAP3, KLF6, KLHDC2, KLHL9, KPNA4, KRIT1, KRTCAP2, LACTB2, LAMA5, LAMB2, LAMC1, LAMP2, LAPTM4B, LEPROT, LGALS3BP, LMBRD1, LMNA, LPCAT3, LRP10, LRRC19, LRRC40, LRRC58, LSM14A, LTBR, LYPLA2, LYRM9, LZTFL1, MAEA, MAGED2, MAGEF1, MAP3K1, MAP4K3, MAZ, MBNL2, MCTS1, MECP2, MED4, METTL5, MFF, MFSD12, MGST3, MISP, MLXIPL, MMADHC, MOB4, MOV10, MPC2, MRPL35, MRPL45, MRPL50, MRPL52, MTMR11, MTX2, MXI1, MYL3, MYL5, MYL6B, MYLK, NAE1, NAP1L4, NAT8, NBL1, NBR1, NDFIP2, NDUFA9, NELFB, NELFE, NEU1, NF2, NFE2L1, NFU1, NHP2, NHS, NKTR, NMB, NME3, NOL11, NOL7, NONO, NPHP1, NPLOC4, NT5C3B, NT5E, NTAN1, NUDT2, NUDT21, NUDT6, NUP42, NXNL2, OAF, OAZ2, ODC1, OGFR, OMA1, ORC4, ORMDL2, OSBPL9, OSTC, P2RX4, PA2G4, PAFAH1B2, PAFAH1B3, PALLD, PAX8, PDCD10, PDCD4, PDCD6, PDHA1, PDS5B, PET100, PEX2, PFDN1, PFDN4, PGM3, PGRMC1, PGRMC2, PHACTR4, PHC2, PIERCE1, PIGK, PIGR, PLEKHA1, PLEKHA5, PLEKHA6, PLOD3, PLXNB1, PMPCB, POLK, POP4, PPHLN1, PPIE, PPIP5K2, PPP1R14B, PPP1R1A, PPP1R35, PRDX4, PRNP, PROC, PROS1, PRPSAP1, PRRC1, PRUNE2, PRXL2A, PSEN1, PSENEN, PSIP1, PSMA4, PSMB8, PSMB9, PSMD4, PSME1, PTOV1, PTP4A1, PTPN11, PTPRK, PTRHD1, PYGB, RAB13, RAB32, RAB3GAP2, RAB8A, RABAC1, RAD50, RALY, RAN, RANBP1, RBBP5, RBM3, RBPMS, RCN2, RDX, REEP3, RER1, RETSAT, RFNG, RGS14, RMND1, RNF115, RNF13, RORA, RPL22L1, RPL7, RPP30, RPS18, RRAGA, RRAS, RRAS2, RSRC1, RSRC2, RUFY3, RWDD4, S100A13, S100A16, SAMD5, SAP30BP, SAYSD1, SCAMP3, SCAMP4, SCAP, SCD5, SDR39U1, SEC11A, SEC61A1, SERINC1, SERINC2, SERPINA1, SERPINE2, SERPINF2, SETD2, SF3A3, SF3B1, SF3B4, SFT2D1, SGCB, SGMS2, SH3D19, SLC13A1, SLC17A3, SLC17A5, SLC22A11, SLC22A17, SLC25A30, SLC27A2, SLC28A1, SLC35B2, SLC35D2, SLC37A4, SLC39A14, SLC41A1, SLC44A3, SLC47A2, SLC50A1, SLC5A10, SLC75A1, SLCO4C1, SMAD4, SMAP1, SMARCA1, SMARCAD1, SMARCB1, SMARCD1, SNRNP70, SNRPB, SNRPC, SNRPD1, SNX14, SPARC, SPINT2, SPNS2, SPON2, SPTAN1, SRP72, SRPRB, SRSF3, SS18L2, SSB, SSR2, STAT1, STOM, STRN3, SUB1, SUMO2, SUMO3, SUPT4H1, SYNCRIP, SYNE1, SYNJ2BP, SYPL1, TAF12, TAPBP, TARDBP, TCTN1, TFDP2, TFG, THEM4, TIMM17A, TIMM22, TIMP1, TINAG, TLN1, TM4SF18, TMCO1, TMED1, TMED2, TMED3, TMED5, TMEM123, TMEM127, TMEM139, TMEM147, TMEM14A, TMEM14C, TMEM170A, TMEM176B, TMEM179B, TMEM18, TMEM208, TMEM218, TMEM222, TMEM238, TMEM37, TMEM43, TMEM50A, TMEM54, TMEM9, TMEM98, TMT1A, TMT1B, TMTC3, TMX1, TNFRSF19, TNFRSF21, TPD52L1, TPD52L2, TPM1, TRABD, TRAM1, TRAPPC4, TRIAP1, TRIM33, TRIM44, TRMT10C, TRMU, TSEN34, TSPAN1, TSPAN12, TSPAN4, TSSC4, TUBB, TWF2, TXNDC9, TYMS, TYW3, U2AF2, UBA1, UBE2A, UBE2D2, UBE2E3, UBE2J2, UBE2S, UBFD1, UBQLN2, UBXN7, UCKL1, UNC50, UPF3A, VAV3, VCAM1, VIM, VKORC1L1, VPS25, VPS4A, WASF2, WBP4, WDFY3, WDR83OS, WIPF2, WWC1, XPO7, XRCC5, XRN2, YDJC, YIF1A, YIPF3, YIPF6, YPEL5, YTHDF2, YTHDF3, YWHAG, YWHAQ, ZBTB20, ZC3H15, ZDHHC9, ZMPSTE24, ZNF24

Column: mmc2.xlsx-S13_COV_DKD_PTenrich-Unnamed_1
Caption: Supplementary File (Excel)
Genes (686): A4GALT, AASDHPPT, ABCB1, ABCC3, ABCC6, ABCD3, ABCD4, ABCE1, ABCF3, ABHD11, ABHD14A, ABHD6, ABL1, ABLIM1, ACBD3, ACSM2A, ACSM2B, ACTN4, ACTR10, ACYP2, AFTPH, AGPS, AGTRAP, AKAP12, AKIRIN1, AKT1, AMN, ANGEL2, ANK3, ANKRD40, ANXA2, ANXA4, ANXA5, AOPEP, APLP2, AQP1, AR, ARF1, ARF3, ARF4, ARF6, ARFIP1, ARHGAP29, ARID1A, ARID5B, ARL2BP, ARMC10, ARV1, ATG13, ATP1A1, ATP6V0A1, ATPAF1, ATXN2, B3GALNT1, B3GAT3, BAG5, BAX, BCL7C, BEND5, BEX2, BICC1, BLMH, BLTP2, BLVRA, BMP2K, BOD1, BPNT2, BSG, BTF3L4, C12orf57, C14orf119, C19orf33, C1GALT1, C1orf115, C8orf33, CALD1, CALM2, CANX, CAPN1, CAPRIN1, CARS2, CAV2, CC2D2A, CCDC107, CCDC25, CCDC51, CCDC90B, CCNDBP1, CCPG1, CCT5, CCT6A, CD151, CD164, CD320, CD63, CDC16, CDC34, CDHR2, CDS2, CEP104, CERS4, CES2, CHID1, CHMP1A, CISD2, CLDN2, CLDN4, CLIC1, CLIC4, CLOCK, CLSTN3, COASY, COBL, COL4A1, COL4A2, COPS4, COQ4, CORO1C, CPM, CPVL, CRB3, CREB5, CRK, CRLS1, CSNK2B, CST3, CTBP1, CTBS, CTDNEP1, CTDSP1, CTNNA1, CTSF, CUEDC2, CXCL14, CYB5R3, CYP4V2, DAD1, DCAF8, DCDC2, DCTPP1, DCUN1D1, DCUN1D5, DDRGK1, DDX56, DEGS1, DENND5B, DERL2, DHRS3, DHRS7, DHX29, DHX9, DIP2C, DNAJB11, DNAJC1, DNAL1, DNALI1, DOK4, DPCD, DPF2, DPY30, DRG2, DTD1, DUSP11, DUT, DYNC1LI1, DYNC2I2, DYNLRB2, EBNA1BP2, EBPL, EEA1, EEF1E1, EI24, EID1, EIF1AX, EIF2B5, EIF3D, EIF3G, EIF4B, EIF4G1, EIF5B, ELK4, ELOVL7, EMC10, ENAH, ENOSF1, ENPEP, ENPP1, ENTPD5, EPB41L4A, EPCAM, ERBB2, EXOC3L4, EXOSC1, EZR, F11R, FAIM, FAM229B, FAM50A, FASTKD4, FBXW2, FDFT1, FEZ2, FGFR3, FGFR4, FGGY, FKBP1A, FOLR1, FRAS1, FRMD3, FUNDC1, FYRD1, FZD1, G6PC3, GAL3ST1, GALNT11, GALNT14, GATAD2A, GET1, GGCX, GGH, GGT1, GLB1, GLDC, GLG1, GLIS2, GMFB, GNAI3, GNPTG, GOLGA4, GOLM1, GOLPH3L, GORASP2, GOSR1, GPRC5C, GRIPAP1, GTF2A2, GTF2I, HGD, HGS, HMGN3, HNRNPDL, HOXA5, HPN, HPS4, HSBP1, HSBP1L1, HSD17B11, HTATSF1, IARS1, ICMT, IFI27L2, IFNGR2, IFT57, IFT88, IGFBP7, IL32, IL6ST, IP6K2, ITFG1, ITGAE, ITGB1BP1, ITGB3BP, ITGB5, ITM2B, JAGN1, JMJD1C, JTB, KANK1, KCTD3, KDELR2, KDM1A, KHDRBS1, KIAA2013, KIF5B, KIFAP3, KL, KLF13, KLHL9, KPNA4, KPNA6, KRAS, KRIT1, KRTCAP2, LACTB2, LAMA5, LAMB2, LAMC1, LAMP2, LAPTM4A, LBR, LDAF1, LEPROT, LGALS3BP, LMBRD1, LMNA, LPIN3, LRP10, LRP12, LRP2, LRRC8D, LTBR, LYPLA2, MAGED2, MANF, MAP3K1, MAP3K13, MAZ, MCFD2, MDK, MED14, MED31, MED4, MED7, METTL5, MFF, MFN2, MGAT4B, MGST3, MICAL3, MINPP1, MITF, MLEC, MOB4, MOK, MORF4L2, MORN2, MOV10, MPC2, MPPE1, MPZL1, MRPL1, MRPL32, MRPL35, MRPL50, MRPS18C, MRPS9, MRS2, MSRB1, MST1, MTDH, MTMR10, MTMR12, MTMR2, MVB12A, MXI1, MYL6B, MYLK, MYO15B, MZT1, NAE1, NAPSA, NCEH1, NCOA1, NDUFA9, NDUFC2, NELFB, NELFE, NEU1, NF2, NFS1, NHP2, NHS, NIFK, NINL, NKTR, NME4, NOL11, NOL7, NONO, NREP, NRIP1, NRP1, NSL1, NT5C, NUCB2, OCIAD1, ORMDL2, OSTC, OXSR1, PA2G4, PAFAH1B3, PALLD, PALS1, PAM, PAPLN, PAX8, PBDC1, PDCD10, PDHA1, PDLIM1, PDZD8, PDZK1, PEX3, PFDN4, PGRMC1, PHACTR4, PHF10, PHYHIPL, PI4KB, PICALM, PIGH, PIGP, PJA2, PKP4, PLA2G12A, PLEKHJ1, PLEKHM2, PLGRKT, PLOD3, PLXDC2, PLXNB1, PMM1, PMPCB, PNKP, PNPLA6, POMGNT1, PPM1G, PPP1R14B, PPP1R1A, PPP1R35, PPP2R1A, PPP2R3A, PRDX4, PRKAA1, PRKAG1, PRNP, PRPF18, PRXL2A, PSEN1, PSMA4, PSMB8, PSMB9, PSMD4, PSME1, PSMG2, PTH2R, PTOV1, PTPN11, PTPRD, PTPRF, PTPRG, PTPRK, PTPRM, PTRHD1, PXDC1, QTRT1, RAB34, RAB9A, RABAC1, RAD21, RALA, RALY, RAN, RANBP1, RARRES2, RBFA, RBM22, RBM8A, RBP4, RBPMS, RCN1, RCN2, RDH11, RDX, RER1, RHBDD2, RHOB, RHOBTB1, RNF13, RNF167, RORA, RPAP2, RPF2, RPL7, RPS18, RRAS, RSF1, RSRC2, RUFY1, RWDD1, S100A10, SAP30BP, SCD5, SEC11C, SEC61A1, SERINC1, SERINC2, SERPINA6, SERPINE2, SEZ6L2, SF3B1, SGCB, SGPL1, SLC13A1, SLC16A4, SLC17A1, SLC1A1, SLC22A17, SLC22A2, SLC22A5, SLC25A30, SLC27A2, SLC2A11, SLC31A1, SLC35B2, SLC35B4, SLC35F5, SLC35F6, SLC37A4, SLC39A10, SLC39A13, SLC39A3, SLC39A4, SLC39A9, SLC3A1, SLC48A1, SLC50A1, SLC5A8, SLC67A1, SLCO4C1, SMARCA1, SMARCAD1, SMARCB1, SMARCD1, SNRNP70, SNRPB, SNRPB2, SNRPC, SNRPD1, SNRPE, SNX14, SNX17, SNX6, SOD3, SPAG16, SPARC, SPATA20, SPCS2, SPNS1, SPP1, SPTAN1, SPTLC2, SRI, SRP72, SRPRB, SRSF3, SRSF6, SSB, SSBP1, SSR2, SSR4, ST14, STAP2, STARD3NL, STAT1, STK33, STOM, STRN3, STX16, STX7, SULT1C2, SULT1C4, SUMO2, SUMO3, SYNCRIP, SYNE1, SYPL1, TAF15, TAF6, TAF7, TAPBP, TARDBP, TBC1D17, TBC1D4, TCEAL8, TCTN1, TCTN3, TEX264, TEX30, TFAM, TFDP2, TFPI, TIMM17A, TIMP1, TINAGL1, TLN1, TMCO1, TMED2, TMED3, TMED5, TMEM106C, TMEM139, TMEM147, TMEM14A, TMEM14B, TMEM14C, TMEM176A, TMEM205, TMEM208, TMEM222, TMEM223, TMEM242, TMEM243, TMEM248, TMEM259, TMEM41B, TMEM43, TMEM50A, TMEM9B, TMUB1, TMX1, TNFRSF12A, TNFRSF1A, TNFSF10, TOMM20, TPD52L1, TPM1, TPP2, TRAF7, TRAK2, TRAM1, TRIM33, TRMT10C, TRPT1, TSC22D1, TSG101, TSLIG3B, TSPAN31, TUBA1A, TUBB, TXNDC15, TYMS, U2AF2, UBA1, UBA3, UBE2A, UBE2D2, UBE2J2, UBE2Z, UBFD1, UBXN11, UCHL3, UGCG, UGT2A3, UNC50, UNC5CL, UPF3A, USO1, USP10, USP7, VCAM1, VDAC2, VEZT, VIL1, VIM, VKORC1, VMA21, VPS25, WDR46, WDR54, WDR73, WDR83OS, WWC1, XPA, XRCC5, XRN2, YBEY, YDJC, YIF1A, YIPF5, YIPF6, YPEL5, YTHDC2, YTHDF3, YWHAG, YY1, ZBED1, ZBTB20, ZC3H15, ZCRB1, ZDHHC16, ZFX, ZFYVE21, ZMYM2, ZNF177, ZNF24

Column: mmc2.xlsx-S15_COV_Bojkova_PTenrich-Module_enrichments_for_genes_shared_between_SARS-CoV-2_infection_list_from_Bojkova_et_al_2020_and_COV_ACE2_signatures
Caption: Supplementary File (Excel)
Genes (467): AAMP, ACAA2, ACAT2, ACOT13, ACP2, ACTR1B, ADD1, ADISSP, AGT, AK2, AK3, AK4, AK6, AKR1A1, AKR1C1, AKT1, ALB, ALDH1A1, ALDH1B1, ALDH3A2, ALDH9A1, ANK3, ANKFY1, ANP32B, ANXA2, AP1G1, AP2A1, AP2M1, APEX1, APPL1, ARF3, ARF4, ARL2BP, ARMC10, ARPC1A, ASF1A, ASL, ATOX1, ATP1A1, ATP6V1D, AURKAIP1, BCL2L13, BID, BIN1, BLOC1S2, BSG, C1GALT1, C1QBP, CALD1, CAPRIN1, CAPZA2, CBR4, CCDC124, CCDC25, CCDC85C, CCNY, CCT3, CCT5, CDC26, CDHR5, CDK5, CDK7, CENPV, CERS2, CERT1, CETN2, CFAP20, CFDP1, CFL1, CFL2, CISD3, CKS2, CLIC1, CLIP1, CLPP, CLPX, CMBL, CNOT2, CNPY2, CNPY3, COA4, COA6, COMMD10, COPE, COPRS, COPS7A, COQ6, CORO1C, COTL1, COX4I1, COX6C, COX7B, COXFA4, CPM, CPT2, CRYAB, CSRP2, CST3, CTNNA1, CYB5R3, CYCS, DAB2, DAD1, DCAF7, DCAF8, DCTPP1, DDAH1, DDC, DDT, DDX27, DDX39A, DDX56, DECR1, DENND5B, DHFR, DHRS11, DHRS7B, DHTKD1, DHX9, DNAJB11, DNAJC13, DNAJC19, DNAJC8, DPP4, DR1, DUT, DYNC1LI1, EBP, ECH1, ECHDC1, ECHS1, ECI1, ECI2, EEF1A1, EEF2, EIF1, EIF1AX, EIF2S3, EIF3K, EIF5A, ENOPH1, EPCAM, ERH, ESD, ETF1, ETFB, EXOSC1, EXOSC6, EXOSC7, EZR, F10, F11R, FAHD1, FARSB, FAU, FCF1, FDX1, FERMT2, FHL2, FIS1, FKBP3, FLNB, FLNC, FLOT1, FUCA2, FXR2, GABARAPL1, GALK1, GALM, GANAB, GAPDH, GCHFR, GCLM, GCSH, GET3, GGCX, GIPC2, GIT1, GLB1, GLDC, GLG1, GLOD4, GLRX3, GLYCTK, GMFB, GNA11, GNAI3, GNG12, GOLGA4, GPD1, GRSF1, GSPT2, GSTA1, GSTK1, HADHA, HADHB, HAGH, HARS1, HGD, HNMT, HNRNPAB, HNRNPF, HNRNPR, HPCAL1, HSBP1, HSD17B11, HTRA2, IDH2, IK, IMMT, IMPDH2, INSR, IQGAP2, ITGA6, KCTD3, KDELR1, KHK, KIF3A, KPNA2, KPNA4, KRTCAP2, LACTB2, LAMA5, LAMC1, LAMP2, LGALS3BP, LMBRD1, LMNA, LRP2, LSM3, LSM7, LYPLA2, MAGOH, MCAM, MCTS1, MDH1, MDH2, MECR, MGMT, MGST3, MICU1, MIF4GD, MIX23, MMAB, MRPL23, MRPL28, MRPL51, MRPS12, MRPS34, MSRB2, MTCH2, MTMR2, MTX1, MTX2, MVK, MYDGF, MYL12B, MYL6B, MYL9, MYLK, NACA, NACC1, NANS, NAP1L4, NCEH1, NDUFA12, NDUFA6, NDUFAF3, NDUFB9, NDUFS6, NEU1, NEXN, NHP2, NME1, NOC4L, NOL11, NOL7, NPM1, NUCB2, NUDT19, NUDT2, NUDT21, NUTF2, OAT, OGFR, PACSIN3, PAICS, PAIP2, PAK1, PALLD, PARK7, PC, PCYOX1, PDCD4, PDHA1, PDLIM5, PES1, PFDN2, PFDN4, PFKM, PGRMC1, PGRMC2, PHB1, PHB2, PIN4, PNKP, PNPLA6, POLDIP2, POP4, PPA1, PPHLN1, PPIA, PPIE, PPM1G, PPP1CA, PPP2R1B, PRDX1, PRDX2, PRDX4, PRKAA1, PRPF31, PSAT1, PSIP1, PSMA3, PSMA4, PSMA5, PSMB3, PSMB5, PSMB6, PSMB7, PSMB8, PSMB9, PSMC5, PSMD11, PSMD2, PSMD4, PSMD8, PYGL, QPRT, RAB32, RAB3GAP2, RAD21, RAD23A, RALY, RAN, RANGAP1, RBM47, RDX, RER1, REXO2, RHOB, RPA1, RPL10, RPL15, RPL18, RPL19, RPL27, RPL29, RPL3, RPL35, RPL6, RPL7, RPL7A, RPP30, RPS3, RPS3A, RPS7, RPSA, RRAS, RRAS2, RRP7A, SAE1, SCP2, SDHD, SEC61A1, SERF2, SERINC1, SERPINA1, SERPINB6, SF3B4, SFXN4, SGPL1, SH3D19, SHMT1, SLC25A11, SLC25A4, SLC25A5, SLC2A9, SLC39A4, SLC75A1, SLX9, SMAD4, SMARCA1, SMARCAD1, SNF8, SNRPA1, SNRPC, SNRPE, SPINT2, SPTAN1, SRSF6, SSB, SSH3, ST14, STAP2, STOM, STOML2, STRAP, STRN3, STUB1, STX12, SUB1, SYNCRIP, TACO1, TBL3, TFAM, TIMM8B, TIPRL, TLN1, TMED2, TMED5, TMEM176B, TMEM230, TMEM9, TNPO1, TOR1A, TPM1, TRAPPC1, TRAPPC2L, TRIM65, TSFM, TSPAN31, TSSC4, TSTD1, TTLL12, TUBB, TUBB2A, TUBG1, TWF2, TXNL4A, TYMS, U2AF2, UBA1, UBE2E3, UBQLN4, UBR7, UBXN7, UQCC1, UQCRFS1, UQCRH, UQCRQ, USO1, VARS1, VDAC1, VIM, VPS37A, WDR3, WDR55, XPO7, XRN2, YIPF6, YTHDF2, YTHDF3, YWHAE, YWHAQ, ZFAND2B, ZMPSTE24

Column: mmc2.xlsx-S16_DKD_Bojprot_PTenrich-Module_enrichments_for_genes_shared_between_SARS-CoV-2_infection_list_from_Bojkova_et_al_2020_and_DKD_ACE2_signatures
Caption: Supplementary File (Excel)
Genes (606): AAMDC, AARS1, ABHD12, ACIN1, ACLY, ACTB, ACTR1B, ACTR2, ACTR3, ADD1, AFDN, AIG1, AKAP13, AKAP9, AKT1, ALDH3B1, ANO6, ANP32B, ANXA1, ANXA11, ANXA2, ANXA3, AP1G1, APEX1, APLP2, APP, APPL1, ARCN1, ARF4, ARFGAP3, ARFGEF2, ARFRP1, ARHGAP35, ARIH1, ARL2BP, ARL6IP1, ARPC1B, ARPC5, ARPP19, ASPH, ATIC, ATP1A1, ATP2B1, ATP6AP2, ATRX, ATXN2L, ATXN7L3B, AVL9, B3GAT3, BAIAP2, BCAP31, BIN1, BPNT2, BPTF, BRD3, BRD4, BUD23, C1D, C1GALT1, CALD1, CAND1, CAP1, CAPN2, CAPRIN1, CARHSP1, CAST, CAVIN3, CBX3, CBX5, CCDC90B, CCN1, CCNY, CCT2, CCT5, CD2AP, CDC40, CDC50A, CDC5L, CDHR5, CDK4, CDS1, CDV3, CENPV, CERS2, CERT1, CETN2, CHD1, CHERP, CLASP2, CLCN7, CLIC1, CLIP1, CLN6, CLU, CMTM6, CNOT2, CNP, CNPY2, CNPY3, COMMD6, COMT, COPB1, CORO1C, CPD, CPM, CPT1A, CRTAP, CRYAB, CS, CSNK1G3, CSRP2, CST3, CTNNA1, CTNNB1, CTNND1, CTSD, CTSL, CXADR, CYB5R3, CYFIP1, DAD1, DARS1, DCAF7, DCTPP1, DDOST, DDX17, DDX18, DDX21, DDX3X, DDX5, DDX56, DHFR, DHRS7B, DHX15, DHX30, DHX9, DNAJA1, DNAJB11, DNAJC21, DR1, DSC2, DSG2, DST, DSTN, DUT, DYNC1LI2, EBP, EGFR, EHBP1, EIF1AX, EIF3A, EIF3K, EIF4A1, ELAVL1, ELOVL5, ELP2, EMC8, EML4, EPB41L5, EPCAM, EPRS1, EPS15, ERG28, ERGIC1, ERH, ERLEC1, ERO1A, ERP29, ERP44, EWSR1, EXOC5, EXOSC7, EZR, F11R, FCGRT, FERMT2, FGD4, FKBP2, FKBP3, FLII, FLNA, FLNB, FLOT1, FNBP4, FNDC3B, FOLR1, FOXJ3, FUS, GALE, GALK2, GALNT2, GANAB, GCAT, GDI1, GFUS, GLB1, GLG1, GMFB, GNA13, GNAI1, GNAI2, GNAI3, GNB2, GOLGA2, GOLGA4, GOLM2, GOPC, GRIPAP1, GSTK1, GSTM3, GSTP1, GTF2A1, GTF2B, H1-2, HACL2, HARS1, HDAC1, HDAC2, HDGF, HEXA, HEXB, HGD, HLA-A, HLA-B, HLA-C, HLA-E, HMGB1, HMGB2, HMGCS1, HMGN1, HNRNPA0, HNRNPA1, HNRNPA2B1, HNRNPA3, HNRNPAB, HNRNPC, HNRNPD, HNRNPH1, HNRNPK, HNRNPL, HNRNPM, HNRNPR, HNRNPU, HNRNPUL1, HSBP1, HSP90AA1, HSP90AB1, HSP90B1, HSPA1B, HSPA5, HSPH1, HTT, HUWE1, HYOU1, IARS1, IARS2, IDH3A, IFT25, IGF2BP2, IK, ILF3, IMMT, IMPDH2, INSR, IPO5, IPO8, IQGAP2, IRF2BP2, ITGA3, ITGA6, ITGB1, ITPA, ITSN2, IVNS1ABP, JUNB, JUND, JUP, KARS1, KDELR1, KIF1B, KPNA1, KPNA4, KPNA6, KRT10, KRT18, KRT7, KRT8, KTN1, LACTB2, LAMA5, LAMB1, LAMC1, LAMP1, LDHA, LENG8, LIMA1, LIMCH1, LMBRD1, LMNA, LMO7, LRP5, LRPPRC, LRRC40, LRRFIP1, LUC7L, LYPLA2, MACC1, MACF1, MAN1A2, MAPK1, MAPK14, MARCKS, MAT2A, MCTS1, MESD, METAP2, MGST3, MORF4L1, MPC2, MPG, MPRIP, MPZL1, MRPS30, MSN, MTMR2, MTREX, MTX2, MYEF2, MYH10, MYH9, MYLK, MYO1C, MYO6, MYO7B, NAGLU, NAP1L1, NAP1L4, NASP, NAXE, NBEAL1, NCKAP1, NEDD4L, NEU1, NHP2, NIPBL, NIPSNAP2, NNT, NOL11, NONO, NOP58, NOSIP, NOTCH2, NPC2, NT5C2, NT5C3A, NUCB1, NUCB2, NUCLEOLIN, NUDCD3, NUDT21, NUDT4, NUP160, NUP54, OCLN, OGA, OGFR, OPLAH, OS9, OSBP, OSBPL9, OSTC, P4HA1, P4HB, PABPC1, PAFAH1B1, PAK2, PALLD, PAPOLA, PARP1, PCYOX1, PDCD4, PDCD6, PDCD6IP, PDHA1, PDIA3, PDIA6, PFDN4, PGRMC1, PGRMC2, PHF3, PKM, PLOD1, PLOD2, PLOD3, PLSCR1, PNKP, PNN, PNPLA6, PNPT1, POLR2A, POLR2B, PON2, POP4, PPIB, PPIE, PPIH, PPIL2, PPM1G, PPP1CB, PPP1CC, PRDX4, PRKCSH, PRKDC, PRMT1, PRMT5, PRPF6, PRRC1, PRRC2A, PRRC2B, PRRC2C, PRSS8, PSIP1, PSMA4, PSMB8, PSMB9, PSMD4, PSME1, PTBP1, PTK2, PTPN12, PUM2, RAB10, RAB11FIP1, RAB25, RAB32, RAB3GAP1, RAB3GAP2, RAB5A, RAC1, RAD21, RALY, RAN, RANBP2, RARS1, RBBP4, RBM12, RBM47, RBMS1, RBMX, RCN1, RDH11, REEP5, RER1, RETREG3, RETSAT, RFC1, RHOA, RPF2, RPL22, RPL28, RPL34, RPL35A, RPL36, RPL36AL, RPL7, RPP30, RPS12, RPS18, RPS8, RRAS, RRAS2, RSF1, RSL1D1, RSL24D1, RSU1, RTRAF, SAFB, SDF2L1, SDF4, SDHA, SEC23B, SEC61A1, SEC63, SELENOS, SERBP1, SERINC1, SERINC3, SERPINB1, SET, SF1, SF3B4, SH3RF1, SLC2A5, SLC39A14, SLC39A4, SLC41A3, SLC67A1, SLC75A1, SMAD2, SMAD3, SMAD4, SMARCA2, SMARCA4, SMARCAD1, SMARCB1, SMARCC2, SMARCE1, SMG1, SND1, SNRNP200, SNRPA, SNRPC, SNRPD2, SNX6, SNX9, SON, SPART, SPEN, SPG7, SPINT1, SPINT2, SPTAN1, SPTBN1, SRRM2, SRSF1, SRSF10, SRSF2, SRSF3, SRSF6, SSB, STAG1, STAG2, STAP2, STARD10, STAT3, STAT6, STAU2, STIP1, STMN1, STOM, SUB1, SUPT16H, SURF4, SYF2, SYNCRIP, TANK, TAOK3, TAPT1, TFAM, TGOLN2, TIA1, TJP1, TLN1, TMED2, TMEM165, TMEM176B, TMEM33, TMEM9, TMF1, TMOD3, TMPO, TMSB4X, TNFAIP8, TOMM20, TOP2B, TOR1AIP1, TPM1, TPR, TRA2B, TRAP1, TRMT11, TSLIG3A, TSPAN31, TSPO, TSSC4, TUBB, TWF2, TYMS, U2AF2, UBA2, UBA6, UBAC2, UBE2D1, UFL1, USP11, USP16, VAMP2, VCL, VIM, VPS26A, VWA8, WAPL, WNK1, XRCC5, XRCC6, XRN2, YAP1, YBX3, YIPF6, YTHDC2, YWHAB, YWHAG, YWHAQ, ZBTB7A, ZDHHC5, ZMPSTE24
